Paper: PMC9264548
Gene lists read by software from the paper's tables and supplementary files (Rummagene). Names were converted to human gene symbols, whatever the organism studied; row order is not kept.

Column: 40104_2022_746_MOESM1_ESM.docx-0-Table_S1_The_primer_sequences_of_the_target_genes_and_the_internal_reference_gene
Caption: IPEC-J2 cells were seeded with a density of 5 × **1**  Additional file 1: Table S1. The primer sequences of the target genes and the internal reference gene used by qPCR in IPEC-J2 Cells . Table S2. The primer sequences of the virulence-related genes and the internal reference gene used by qPCR in ETEC F4
Genes (12): CLDN1, TLR7, TRAF6, OCLN, TLR2, IRAK1, MYD88, IL6, TJP1, TLR4, TLR5, CLDN3
